Paper: PMC7897327
Gene lists read by software from the paper's tables and supplementary files (Rummagene). Names were converted to human gene symbols, whatever the organism studied; row order is not kept.

Column: 41392_2020_Article_450.nxml--M6ARegulator
Caption: RNA methylation in human cancers related to hematopoietic, central nervous, and reproductive systems (Table **3**)  The functional roles of RNA m6A modification complex in various types of human cancersMETTL3METTL14FTOALKBH5YTHDF2IGF1BP1hnRNPA1HnRNPA2IGF2BP2YTHDF1IGF2BP1
Genes (16): YTHDF2, VIRMA, METTL3, ZC3H13, WTAP, HNRNPA2B1, METTL16, YTHDF1, ALKBH5, FTO, YTHDC1, YTHDC2, METTL14, YTHDF3, RBM15, HNRNPC

Column: 41392_2020_Article_450.nxml--m6A_regulator
Genes (8): IGF2BP1, METTL3, IGF2BP2, YTHDF2, METTL14, FTO, ALKBH5, YTHDF1
